Paper: PMC7792349
Source: Rummagene, which extracts columns of genes from supplementary tables. Genes are given as human symbols even where the study used another organism, and not in the table's order.

Column: 13195_2020_755_MOESM1_ESM.docx-0-Closest_gene
Caption: expression data were obtained from Braineac dataset, UK Brain Expression Consortium (UKBEC), and included **1**  Additional file 1
Genes (18): MEF2C, HS3ST1, INPP5D, CASS4, CD33, WWOX, HLA-DRB1, CLU, ABCA7, BIN1, ADAM10, ADAMTS1, CR1, APOE, ECHDC3, NME8, TREM2, ACE

Column: 13195_2020_755_MOESM1_ESM.docx-2-Gene_symbol
Caption: expression data were obtained from Braineac dataset, UK Brain Expression Consortium (UKBEC), and included **1**  Additional file 1
Genes (29): IQCK, HS3ST1, CELF1, TSPOAP1, CASS4, NME8, CLU, DSG2, ADAM10, CD2AP, FERMT2, SLC24A4, CD33, BIN1, CR1, HLA-DRB1, INPP5D, EPHA1, MS4A6A, ADAMTS1, SORL1, ACE, ZCWPW1, ABCA7, MEF2C, PICALM, PTK2B, ECHDC3, TREM2

Column: 13195_2020_755_MOESM1_ESM.docx-3-Gene_symbol
Caption: expression data were obtained from Braineac dataset, UK Brain Expression Consortium (UKBEC), and included **1**  Additional file 1
Genes (25): BIN1, CR1, NME8, CELF1, MS4A6A, HS3ST1, TSPOAP1, EPHA1, CD33, ADAM10, ABCA7, PICALM, ZCWPW1, PTK2B, CD2AP, RIN3, CASS4, ECHDC3, IQCK, INPP5D, ADAMTS1, CLU, IGH, FERMT2, MEF2C
